Gene lists read by software from the paper's tables and supplementary files (Rummagene). Names were converted to human gene symbols, whatever the organism studied; row order is not kept.

Genes (33): CCNC, CDK19, CDK8, MED1, MED10, MED11, MED12, MED12L, MED13, MED13L, MED14, MED15, MED16, MED17, MED18, MED19, MED20, MED21, MED22, MED23, MED24, MED25, MED26, MED27, MED28, MED29, MED30, MED31, MED4, MED6, MED7, MED8, MED9
Column: v1.xml--Subunit

Paper: PMC10686218
